Gene lists read by software from the paper's tables and supplementary files (Rummagene). Names were converted to human gene symbols, whatever the organism studied; row order is not kept.

Genes (1826): A1BG, AASDHPPT, ABCB9, ABHD10, ABHD14A, ABHD14B, ABHD5, ABI1, ACAA1, ACAA2, ACADM, ACADVL, ACAP1, ACAT1, ACOT13, ACOT8, ACTB, ACTG1, ACTR10, ACYP2, ADAR, ADH5, ADI1, ADIPOR1, ADRM1, AGTRAP, AHCYL1, AIDA, AIG1, AIMP1, AIP, AK2, AK6, AKAP13, AKAP17A, AKAP9, AKR1A1, AKR1C3, AKR7A2, ALDH6A1, ALG14, ALKBH5, ALKBH7, ALOX5AP, AMD1, ANAPC1, ANAPC11, ANAPC13, ANAPC15, ANAPC16, ANAPC5, ANKRD10, ANKRD12, ANKRD17, ANKRD28, ANKRD49, ANP32A, ANP32B, ANTKMT, ANXA11, ANXA2, ANXA5, ANXA6, ANXA7, AP2B1, AP2M1, AP2S1, AP3D1, AP3S1, APEH, APH1A, APMAP, APOBEC3C, APOBEC3G, APOL6, APOM, APPL1, APRT, ARF1, ARF3, ARF4, ARF6, ARGLU1, ARHGAP25, ARHGAP4, ARHGAP5, ARHGDIB, ARID2, ARID4B, ARID5B, ARL1, ARL14EP, ARL2, ARL2BP, ARL4A, ARL4C, ARL5A, ARL6IP1, ARL6IP4, ARL6IP5, ARL6IP6, ARLN, ARMC10, ARMCX3, ARMCX6, ARPC1B, ARPC2, ARPC3, ARPC4, ARPC5L, ARPP19, ARRDC1, ASF1A, ASPSCR1, ASS1, ATF4, ATF7IP, ATG101, ATG4A, ATL3, ATOX1, ATP1B1, ATP2B1, ATP6AP2, ATP6V0B, ATP6V0E1, ATP6V1B2, ATP6V1D, ATP6V1F, ATP6V1G1, ATPAF2, ATRAID, ATRX, ATXN10, AURKAIP1, B2M, B4GALT3, BAD, BANF1, BANK1, BAX, BAZ1A, BAZ1B, BBLN, BBX, BCAS2, BCL10, BCL2, BCL3, BCL7C, BCLAF1, BDH2, BDP1, BIN1, BIRC3, BKGD, BLK, BLOC1S1, BLOC1S2, BLOC1S4, BNIP3L, BORCS7, BRAF, BRD2, BRD4, BRD7, BRI3, BRK1, BST2, BTF3, BTF3L4, BTG1, BTG3, BTLA, BUD31, C11orf58, C12orf57, C18orf32, C19orf53, C1D, C1QBP, C1orf122, C1orf56, C6orf62, C9orf78, CALM1, CALM2, CALM3, CALU, CAMK2G, CAMTA1, CAPG, CAPN1, CAPRIN1, CAPZA1, CAPZA2, CAPZB, CASP3, CASP4, CAT, CBR1, CBX3, CBX5, CBX7, CCAR1, CCDC186, CCDC25, CCDC28A, CCDC34, CCDC57, CCDC85B, CCNC, CCND2, CCND3, CCNDBP1, CCNG1, CCNI, CCNK, CCS, CCSER2, CCT4, CCT5, CCT8, CD164, CD180, CD27, CD2BP2, CD37, CD38, CD44, CD47, CD48, CD52, CD53, CD59, CD69, CD74, CD79A, CD79B, CD82, CD99, CDC42, CDC42EP3, CDC42SE2, CDC73, CDK12, CDK2AP2, CDKN1B, CDV3, CEBPB, CEBPZ, CELF2, CES2, CETN2, CFAP68, CFDP1, CFL1, CFL2, CFLAR, CGGBP1, CHCHD1, CHCHD10, CHCHD2, CHCHD5, CHCHD7, CHMP1B, CHMP2A, CHMP2B, CHMP3, CHMP4B, CHMP5, CHORDC1, CHURC1, CIAO2A, CIAO2B, CIAPIN1, CIRBP, CISD2, CITED2, CKS1B, CLEC2D, CLIC1, CLIC4, CLPP, CLPX, CLTB, CLTC, CMC2, CMPK1, CMTM6, CNDP2, CNIH1, CNIH4, CNN2, CNOT2, CNOT3, CNPY2, CNPY3, COA3, COASY, COMMD1, COMMD3, COMMD6, COMMD7, COMMD8, COPE, COPS5, COPS6, COPZ1, COQ10B, COQ7, CORO1A, COTL1, COX14, COX17, COX20, COX4I1, COX5A, COX5B, COX6B1, COX6C, COX7A2L, COX7B, COX7C, COX8A, COXFA4, CPEB4, CPNE1, CPNE3, CPQ, CPSF6, CPSF7, CRELD2, CRIP1, CRYL1, CSDE1, CSK, CSNK1A1, CSNK1E, CSNK2B, CST3, CSTB, CTBS, CTSA, CTSD, CTSH, CTSS, CTSZ, CUL3, CUL5, CUTA, CWC15, CXCR4, CYB561A3, CYB5A, CYBA, CYC1, CYCS, CYRIB, CYSLTR1, CYSTM1, CYTH2, DAD1, DAZAP1, DAZAP2, DBI, DBNL, DCAF7, DCPS, DCTD, DCTN3, DCTPP1, DCUN1D5, DCXR, DDOST, DDT, DDX1, DDX17, DDX18, DDX24, DDX39A, DDX3X, DDX46, DDX5, DDX59, DDX6, DECR1, DEGS1, DERL1, DERL2, DGCR6L, DGUOK, DHRS7, DHTKD1, DHX29, DHX40, DICER1, DKC1, DNAJA1, DNAJB1, DNAJB2, DNAJB9, DNAJC10, DNAJC15, DNAJC4, DNAJC7, DNAJC8, DNASE2, DNMT1, DNPH1, DOLPP1, DPAGT1, DPF2, DPM3, DPY30, DR1, DRAM2, DRAP1, DSTN, DUSP1, DUSP2, DUSP23, DUT, DYNC1I2, DYNLL1, DYNLRB1, DYNLT1, EAF2, EBNA1BP2, ECH1, ECHDC1, ECHDC2, ECI1, ECI2, EDF1, EEF1D, EEF1E1, EEF2, EFHD2, EGLN1, EID1, EIF1, EIF1AX, EIF1AY, EIF1B, EIF2A, EIF2S2, EIF2S3, EIF3E, EIF3F, EIF3G, EIF3H, EIF3I, EIF3J, EIF3L, EIF4A1, EIF4A2, EIF4E, EIF4EBP2, EIF4G2, EIF5, EIF5A, EIF5B, EIF6, ELF1, ELL2, ELOF1, ELOVL5, ELP2, EMB, EMC4, EMC6, EMC7, EML4, EMP3, ENO1, ENSA, ENY2, ERGIC3, ERH, ERI3, ERLEC1, ERN1, ERO1A, ERP29, ERP44, ERV3-1, ESD, ETFB, EVI2B, EVL, EXOSC8, EZH1, EZR, FAABTP, FAAP20, FAM107B, FAM162A, FAM174A, FAM174C, FAM177A1, FAM89B, FARP2, FARSB, FAU, FBL, FBP1, FBXL15, FCGRT, FDPS, FDX1, FECH, FHIT, FIP1L1, FIS1, FKBP11, FKBP1A, FKBP2, FLOT1, FNDC3B, FRYL, FTH1, FTL, FUNDC2, FUS, FUT8, FXR1, FXYD5, FYN, FYTTD1, G3BP1, GABARAPL2, GADD45A, GADD45GIP1, GALNT11, GALNT2, GALT, GAPDH, GCC2, GCHFR, GET3, GFUS, GGA2, GHITM, GIT2, GLI4, GLIPR1, GLO1, GLRX, GLUD1, GMFB, GMFG, GMPPB, GNAI2, GNB2, GNG5, GNG7, GNL1, GNL3, GOLGA4, GOLGA7, GOLPH3, GPANK1, GPBP1, GPHRB, GPI, GPR183, GPSM3, GPX4, GRHPR, GRINA, GRPEL1, GSDMD, GSTK1, GSTO1, GSTP1, GTF2A2, GTF2B, GTF2H5, GTF3A, GTF3C6, GTPBP4, GUCD1, GUK1, GYPC, H1-10, H1-2, H2AZ1, H2AZ2, H2BC11, H2BC5, H3-3A, H3-3B, H4C3, HADH, HAX1, HCLS1, HCST, HDAC1, HDGF, HDHD3, HDLBP, HELB, HERC1, HERPUD1, HIGD1A, HIGD2A, HINT1, HINT2, HLA-A, HLA-B, HLA-DMA, HLA-DOB, HLA-DPA1, HLA-DPB1, HLA-DQA1, HLA-DQB1, HLA-DRA, HLA-DRB1, HLA-DRB5, HLA-F, HM13, HMCES, HMGB1, HMGB2, HMGCL, HMGN1, HMGN2, HMGN3, HNRNPA0, HNRNPA1, HNRNPA3, HNRNPC, HNRNPD, HNRNPDL, HNRNPF, HNRNPH2, HNRNPK, HNRNPM, HNRNPU, HOPX, HP1BP3, HPCAL1, HSBP1, HSD17B10, HSH2D, HSP90AA1, HSP90AB1, HSPA1B, HSPA5, HSPA8, HSPD1, HSPE1, HTRA2, HUWE1, HVCN1, HYI, IARS1, ICAM3, IDH2, IDH3B, IDH3G, IER2, IER3IP1, IER5, IFI16, IFI27L2, IFI6, IFITM2, IFITM3, IFNAR1, IFNAR2, IFNGR2, IFT20, IFT25, IFT27, IGBP1, IKZF1, IL10RA, IL16, IL27RA, IL2RG, IL32, ILF3, IMP3, IMPDH2, INO80, INPP4A, INPP5D, INTS12, IPO7, IQGAP1, IRAG2, IRF1, IRF2, IRF3, IRF8, ISCA2, ISG15, ISG20, ITFG1, ITGAE, ITGB1, ITGB1BP1, ITM2B, ITM2C, IVD, JAGN1, JAK1, JCHAIN, JMJD1C, JSRP1, JTB, JUND, KARS1, KAT5, KCNAB2, KDELR1, KDELR2, KGD4, KHDRBS1, KIAA1143, KIAA1191, KIFAP3, KLF10, KLF13, KLF6, KRCC1, KRTCAP2, KTN1, LAMTOR2, LAMTOR4, LAMTOR5, LAPTM4A, LAPTM5, LARP1B, LARS1, LBH, LBR, LCMT1, LCP1, LDHA, LDHB, LGALS1, LHPP, LIMD2, LITAF, LLPH, LMAN2, LMBRD1, LMO4, LRP10, LRPAP1, LRRC23, LRRC58, LRRFIP1, LSM1, LSM10, LSM14A, LSM2, LSM3, LSM4, LSM6, LSP1, LTAP1, LTB, LY6E, LYAR, LYPLA1, LYPLAL1, LYRM2, LYRM4, LYST, LZTR1, MACF1, MACROD1, MACROH2A1, MAD2L2, MAF, MAGED1, MAGED2, MAGOH, MAN1A1, MANBA, MANF, MAP1LC3B, MAP2K1, MAP2K2, MAP3K13, MARCKS, MARCKSL1, MAST4, MAT2B, MAX, MBTPS1, MCL1, MCM3, MCRS1, MCUR1, MDH1, MDH2, MECR, MED10, MED11, MED4, METTL17, METTL9, MFAP1, MFF, MFSD1, MGAT1, MGMT, MGST2, MGST3, MICOS10, MICOS13, MIEN1, MIF, MKRN1, MLF2, MLX, MMADHC, MNAT1, MORF4L1, MORF4L2, MPC2, MPLKIP, MPST, MRPL1, MRPL11, MRPL14, MRPL15, MRPL16, MRPL17, MRPL18, MRPL20, MRPL21, MRPL22, MRPL23, MRPL24, MRPL27, MRPL3, MRPL32, MRPL33, MRPL36, MRPL40, MRPL41, MRPL42, MRPL43, MRPL45, MRPL47, MRPL51, MRPL52, MRPL54, MRPL55, MRPL57, MRPS11, MRPS14, MRPS15, MRPS16, MRPS18B, MRPS2, MRPS21, MRPS23, MRPS25, MRPS34, MRPS5, MRPS6, MRPS7, MSH6, MSN, MSRB1, MSRB2, MT-ATP6, MT-CO1, MT-CO2, MT-CO3, MT-CYB, MT-ND3, MT-ND4, MT-ND5, MT1X, MT2A, MTDH, MTF2, MTFP1, MTHFD2L, MTIF3, MTMR14, MTPN, MTRFR, MVP, MYC, MYDGF, MYL12A, MYL12B, MYL6, MYL6B, MZT1, MZT2A, MZT2B, NAA10, NAA20, NAA38, NAA50, NAA60, NABP1, NABP2, NACA, NAGK, NANS, NAP1L1, NAPA, NAPRT, NASP, NCBP2, NCBP2AS2, NCF1, NCF4, NCOA3, NCOR1, NDFIP1, NDUFA1, NDUFA10, NDUFA11, NDUFA12, NDUFA13, NDUFA2, NDUFA3, NDUFA5, NDUFA6, NDUFA8, NDUFAB1, NDUFAF1, NDUFAF3, NDUFB1, NDUFB11, NDUFB2, NDUFB3, NDUFB4, NDUFB5, NDUFB6, NDUFB8, NDUFB9, NDUFC1, NDUFC2, NDUFS1, NDUFS2, NDUFS3, NDUFS4, NDUFS5, NDUFS6, NDUFS7, NDUFS8, NDUFV2, NEDD8, NELFE, NENF, NEU1, NFKB2, NFKBIA, NFU1, NFYB, NHLRC3, NHP2, NICOL1, NIFK, NINJ1, NIT1, NKAP, NLRC5, NME1, NME2, NME3, NME6, NMRAL1, NMT1, NONO, NOP10, NOP56, NOPCHAP1, NOSIP, NPC2, NPM1, NQO2, NR1H2, NSA2, NSMCE1, NSMCE2, NT5C, NT5C3A, NT5DC1, NTAN1, NUBP2, NUCKS1, NUCLEOLIN, NUDC, NUDCD2, NUDT16L1, NUDT21, NUDT4, NUDT5, NUFIP2, NUP54, NUP58, NUP88, NUP98, OAS1, OAT, OAZ1, OAZ2, OCEL1, OCIAD1, OCIAD2, ODC1, OGFOD2, OGG1, OPA1, ORAI3, ORMDL1, ORMDL3, OS9, OSBPL8, OSGEP, OST4, OSTC, OXA1L, OXSM, P2RY8, PA2G4, PABPN1, PACS1, PAIP2, PAK2, PAPOLA, PARK7, PARP1, PARP2, PBXIP1, PCBD1, PCBP1, PCBP2, PCF11, PCIF1, PCNP, PCSK1N, PCSK7, PDAP1, PDCD10, PDCD2, PDCD4, PDCD5, PDCD6, PDCD6IP, PDE4B, PDE4D, PDE7A, PEBP1, PECAM1, PEPD, PET100, PEX1, PFDN1, PFDN2, PFDN5, PFDN6, PFN1, PGLS, PGRMC2, PHAX, PHC3, PHF1, PHF20L1, PHIP, PHKB, PHPT1, PHYKPL, PIGBOS1, PIGO, PIGP, PIM1, PIM2, PITHD1, PJA2, PLAAT4, PLAC8, PLAG1, PLCG2, PLD3, PLD4, PLEKHB2, PLEKHF2, PLEKHO1, PLOD3, PLPP5, PMAIP1, PMVK, PNKD, PNKP, PNOC, PNRC1, POLDIP2, POLE4, POLK, POLR2E, POLR2G, POLR2H, POLR2J, POLR2K, POLR2L, POLR3K, POMP, POU2AF1, PPA1, PPCS, PPDPF, PPHLN1, PPIA, PPIG, PPIL2, PPM1A, PPP1CA, PPP1CB, PPP1R11, PPP1R18, PPP1R2, PPP1R35, PPP2CA, PPP2R2A, PPP4C, PPP6C, PQBP1, PRCP, PRDX1, PRDX2, PRDX3, PRDX4, PRDX5, PRDX6, PREB, PRELID1, PRKAG1, PRKCB, PRKDC, PRKRIP1, PRMT1, PRPF38B, PRPF39, PRPF40A, PRPF6, PRR13, PRRC2C, PSAP, PSENEN, PSIP1, PSMA1, PSMA3, PSMA4, PSMA5, PSMA6, PSMA7, PSMB1, PSMB10, PSMB2, PSMB3, PSMB5, PSMB6, PSMB7, PSMB8, PSMB9, PSMC4, PSMC5, PSMD13, PSMD2, PSMD3, PSMD4, PSMD6, PSMD8, PSMD9, PSME1, PSME2, PSME3IP1, PSMG2, PSMG4, PTEN, PTGES3, PTMA, PTMS, PTP4A1, PTP4A2, PTP4A3, PTPN2, PTPN6, PTPRC, PTRHD1, PUF60, PUM1, PURA, PUS7L, PWP1, PYCARD, PYURF, RAB10, RAB11A, RAB11B, RAB1A, RAB2A, RAB4A, RAB5A, RAB5B, RAB5C, RABAC1, RABEP1, RABGGTB, RAC1, RAC2, RAD23A, RAD51C, RAE1, RALBP1, RALGPS2, RALY, RAN, RANBP1, RAP1A, RAP1GDS1, RBBP4, RBM17, RBM22, RBM25, RBM3, RBM8A, RBPJ, RBX1, RCN2, RCSD1, REEP5, RER1, RERE, REXO2, RFC1, RGS1, RGS2, RHEB, RHOA, RHOB, RHOC, RHOG, RILPL2, RLIG1, RNASE6, RNASEH2B, RNASEH2C, RNASET2, RNF113A, RNF114, RNF13, RNF139, RNF167, RNF181, RNF5, RNF7, RNH1, RNPS1, RO60, ROMO1, RPA3, RPL10A, RPL11, RPL12, RPL13, RPL13A, RPL14, RPL17, RPL18A, RPL19, RPL22, RPL22L1, RPL23, RPL23A, RPL24, RPL27, RPL28, RPL29, RPL30, RPL31, RPL32, RPL34, RPL35, RPL35A, RPL36, RPL36A, RPL36AL, RPL37, RPL37A, RPL38, RPL39, RPL4, RPL5, RPL6, RPL7, RPL7A, RPL7L1, RPLP0, RPLP2, RPS10, RPS11, RPS12, RPS14, RPS15A, RPS17, RPS18, RPS19, RPS19BP1, RPS2, RPS20, RPS21, RPS23, RPS24, RPS26, RPS27, RPS27L, RPS28, RPS29, RPS3A, RPS4Y1, RPS5, RPS6, RPS6KB2, RPS8, RPS9, RPSA, RRBP1, RRM1, RRP1B, RSBN1, RSBN1L, RSF1, RSL1D1, RSL24D1, RSRP1, RTCB, RTF1, RTN4, RWDD1, S100A10, S100A11, S100A4, S100A6, S1PR4, SAMM50, SAP18, SAP30BP, SAR1B, SARAF, SARNP, SAT1, SAT2, SBDS, SCAF11, SCAND1, SCFD1, SCOC, SCPEP1, SCRN2, SDF2, SDF2L1, SDF4, SDHAF2, SDHC, SDHD, SDR39U1, SEC11A, SEC11C, SEC23A, SEC24A, SEC61A1, SEC61B, SEC61G, SECISBP2, SECISBP2L, SEL1L, SEL1L3, SELL, SELPLG, SERBP1, SERF2, SERINC3, SERPINB1, SET, SETD5, SETDB2, SF1, SF3B1, SF3B4, SF3B5, SF3B6, SFPQ, SH3BGRL, SH3BGRL3, SH3BP5, SH3GLB1, SHKBP1, SHMT2, SIGIRR, SIL1, SIRAL1, SIT1, SIVA1, SKAP2, SKP1, SLA, SLBP, SLC25A3, SLC25A39, SLC25A5, SLC2A3, SLC35B1, SLC39A1, SLC39A3, SLC44A1, SLC7A7, SLIRP, SLU7, SLX9, SMAP1, SMAP2, SMARCC1, SMC3, SMDT1, SMIM1, SMIM12, SMIM14, SMIM19, SMIM7, SMNDC1, SMS, SNAPC3, SNAPIN, SNF8, SNRNP25, SNRNP27, SNRNP40, SNRNP70, SNRPA1, SNRPB, SNRPB2, SNRPC, SNRPD1, SNRPD2, SNRPD3, SNRPE, SNRPF, SNRPG, SNU13, SNX17, SNX2, SNX29, SNX3, SNX5, SNX6, SOD1, SOD2, SON, SP1, SP100, SP140, SPATS2, SPATS2L, SPCS2, SPCS3, SPG11, SPG21, SPI1, SPINT2, SPPL3, SPRYD4, SPTAN1, SPTBN1, SPTSSA, SQSTM1, SRGN, SRI, SRM, SRP14, SRP19, SRP54, SRP9, SRPK1, SRPRA, SRPRB, SRRM1, SRRM2, SRSF11, SRSF2, SRSF5, SRSF7, SRSF9, SSB, SSBP1, SSNA1, SSPN, SSR3, SSU72, ST13, ST6GAL1, STARD7, STAT1, STAT3, STK17A, STK17B, STK4, STOML2, STRBP, STUB1, STX10, STX5, STX7, STXBP2, SUB1, SUCLG1, SUCLG2, SUDS3, SUMO1, SUMO2, SUMO3, SUPT4H1, SURF1, SURF4, SUZ12, SVBP, SVIP, SWI5, SYF2, SYK, SYNCRIP, SYNGR1, SYNGR2, SYNRG, SYPL1, SZRD1, TACO1, TAF1D, TAF7, TAF9, TAGAP, TAGLN2, TALDO1, TANK, TAP1, TBC1D22A, TBC1D7, TBCA, TBL1XR1, TCEA1, TCEA3, TCN2, TCP1, TCTN1, TDP2, TECR, TEFM, TERF1, TERF2IP, TES, TEX9, TFAM, TGFB1, TGIF2, TGOLN2, THAP2, THOC6, THOC7, THRAP3, THYN1, TIMM13, TIMM17A, TIMM8B, TIMM9, TIPRL, TKT, TLE5, TM7SF2, TM7SF3, TM9SF2, TMA16, TMA7, TMBIM6, TMCO1, TMED10, TMED2, TMED3, TMED5, TMED9, TMEM120A, TMEM123, TMEM126B, TMEM141, TMEM147, TMEM14B, TMEM14C, TMEM150A, TMEM156, TMEM160, TMEM165, TMEM170A, TMEM203, TMEM205, TMEM208, TMEM219, TMEM230, TMEM256, TMEM258, TMEM50B, TMEM80, TMF1, TMSB10, TMSB4X, TMT1A, TNFRSF14, TNFRSF17, TNPO1, TOLLIP, TOMM20, TOMM22, TOMM7, TOP1, TOP3A, TP53I13, TPGS1, TPI1, TPM3, TPM4, TPMT, TPR, TPRKB, TPST2, TPT1, TRABD, TRADD, TRAF3IP3, TRAM1, TRAPPC1, TRAPPC2L, TRAPPC3, TRAPPC6A, TRIB1, TRIM13, TRIM69, TRMO, TRMT112, TSC22D3, TSC22D4, TSEN15, TSLIG1, TSN, TSPAN3, TSPO, TST, TSTD1, TTC1, TTC13, TTC3, TTF1, TUBA1A, TUBA1B, TUBA1C, TUBA4A, TUBB, TUBB4B, TUFM, TUSC2, TVP23B, TXN, TXN2, TXNDC11, TXNDC15, TXNDC17, TXNIP, TXNL1, TXNL4A, TYMP, U2AF2, U2SURP, UBA52, UBB, UBC, UBE2D2, UBE2D3, UBE2G1, UBE2I, UBE2J1, UBE2L3, UBE2N, UBE2V2, UBL3, UBL5, UBL7, UBN1, UBP1, UBTF, UBXN1, UCP2, UFM1, UGCG, UHMK1, UNC93B1, UQCC2, UQCC3, UQCC4, UQCR10, UQCR11, UQCRB, UQCRC1, UQCRC2, UQCRFS1, UQCRH, UQCRQ, UROD, USF2, USO1, USP11, USP40, USP48, USP8, UTP23, VAMP2, VAMP8, VAPA, VASP, VCP, VDAC1, VDAC2, VDAC3, VKORC1, VMP1, VOPP1, VPS13C, VPS25, VPS26A, VPS28, VPS29, VPS35, VPS36, VPS37B, VTI1B, WAC, WARS2, WASF2, WBP2, WDR1, WDR18, WDR33, WDR45, WDR45B, WDR54, WDR55, WDR74, WDR83, WDR83OS, WHR1, WIPF1, WIPF2, WTAP, XAB2, XBP1, XPC, XRCC5, XRCC6, XTBD1, YBX1, YIPF3, YIPF4, YIPF5, YLPM1, YPEL3, YTHDC1, YWHAB, YWHAE, YWHAH, YWHAQ, YWHAZ, YY1, ZBED11, ZBTB38, ZC2HC1A, ZC3H15, ZC3H8, ZCCHC10, ZCRB1, ZDHHC12, ZDHHC24, ZDHHC4, ZFAND5, ZFAND6, ZFP36, ZFP36L1, ZFP36L2, ZFTRAF1, ZKSCAN1, ZMAT2, ZMAT5, ZNF148, ZNF215, ZNF22, ZNF322, ZNF428, ZNF429, ZNF581, ZNF593, ZNF622, ZNF644, ZNF655, ZNF688, ZNF706, ZNF721, ZNF736, ZNF770, ZNF791, ZNF814, ZNG1E, ZNHIT1, ZNRD2, ZRANB2, ZRSR2, ZSWIM7
Column: DataSheet_5.csv--Supplementary_Table_5_DEGs_-_PC_RPS12
Caption: RPS12 and IGHG4 plasma cells exhibited 1850 and 1124 DEGs, respectively (Figure 4H and **Supplementary Tables 5**)  Click here for additional data file

Paper: PMC8416254 (part 3 of 3)
